Paper: PMC12268748
Gene lists read by software from the paper's tables and supplementary files (Rummagene). Names were converted to human gene symbols, whatever the organism studied; row order is not kept.

Column: ao5c00693.nxml-2-biomarker
Genes (5): CD19, CD274, ERBB2, GATA3, NECTIN4
